Paper: PMC6119748
Gene lists read by software from the paper's tables and supplementary files (Rummagene). Names were converted to human gene symbols, whatever the organism studied; row order is not kept.

Column: EPI4-3-331.nxml--Protein
Caption: spikes in discharges that create abnormal neural circuits in the cortex and thalamus.29, 30, 3**1**  Summary of induced pluripotent stem cell studies of genetic epilepsiesNav1.1Cav1.2tRNALysSTXBP1SHANK3PIGAMECP2CDKL5FMR1UBE3AGFAPCBHamartin
Genes (9): CDKL5, FMR1, GFAP, MECP2, PIGA, SCN1A, SHANK3, STXBP1, UBE3A
